Paper: PMC8418211
Gene lists read by software from the paper's tables and supplementary files (Rummagene). Names were converted to human gene symbols, whatever the organism studied; row order is not kept.

Column: peerj-09-12123-s002.docx-0-Gene
Caption: cBioPortal, and 155 genes were screened with p < 0.01 and —log ratio—> 0.85 (**Table S2**)  Screened co-expressed genes of the AlkB family in HCC  Click here for additional data file
Genes (146): GOLIM4, EDIL3, AKR1D1, FOXP3, IGSF9, HOXC9, CHST9, UGT2A3, PCDHGA2, SLIT2, RASSF3, TRHDE, CCNT1, UGT1A4, RSPRY1, HAL, CYP2B6, BICC1, PSMC3IP, EMILIN3, DEFB1, CLRN3, TMEM154, CLDN22, TTPA, RALGAPA2, NBPF10, NRG1, OSMR, MAB21L2, ITGB3, ZNF281, PROX1, DBH, HPGD, PCDHGB2, RASEF, EEF1A2, GNAO1, SORCS2, ZDHHC20, NBPF9, UGT1A5, SLCO1B1, PLXNC1, CYP2C8, ADGRD1, BHLHA15, FAT4, GUCY2C, NFATC2, MPZL3, HSD17B13, NCOA2, PCDHGA4, ASIC1, PDGFRA, ETNPPL, LMTK2, CRP, MAPK8, TNFSF14, UGT2B15, PIK3C2G, TMEM273, PCDHGA12, CA12, FNIP2, TGFBRAP1, USP12, UGT1A1, BIRC5, RPS28, SERPINA7, MGAT5, KLHL23, PLGLB2, REST, TXLNG, PCDHAC2, ADH1C, COL4A3, KIRREL1, TDO2, DDI2, ETV3, IPMK, UGT1A3, PPTC7, UHMK1, GTF2I, GPR37, NLRP6, PALM2AKAP2, MOGAT2, TNFRSF11B, IL6ST, PCDHGB7, PADI1, MPPED1, CDK8, F9, GTF2A1, N4BP2, GFRA1, KCND3, IP6K3, ERN1, HIPK3, LEPROT, ADRA1A, GBA3, ABCB11, NFIC, GLUD2, HS3ST3B1, WASHC2A, INS-IGF2, COL27A1, PAPPA2, ZKSCAN8, FRRS1, SERINC5, AR, DHX33, SPATA13, IL7R, CYP26A1, PRAMEF10, SCUBE1, HACD2, CARNMT1, SBNO1, UGCG, NIPAL1, EFNA2, SYNC, CYP4F22, CXCL6, AVPR1A, TNFSF8, SACK1G, KBTBD7, SLC3A1, CCR4, RAPGEF6

Column: peerj-09-12123-s003.docx-0-Unnamed_0
Caption: T cells, macrophages and ALKBH4 were related to the prognosis of patients with HCC (**Table S3**)  The cox proportional hazard model of the AlkB family and six immune cells involved in tumor infiltration in HCC  Click here for additional data file
Genes (8): ALKBH4, ALKBH8, ALKBH2, ALKBH5, FTO, ALKBH1, ALKBH3, ALKBH7
